Gene lists read by software from the paper's tables and supplementary files (Rummagene). Names were converted to human gene symbols, whatever the organism studied; row order is not kept.

Genes (69): MAX, RXRG, SP5, CTCFL, SP2, FOXJ2, MAFK, FLI1, NR6A1, ZFX, SP1, FOXJ3, IRF3, HNF4A, ESR2, TAF1, KLF15, MYCN, MYC, SALL1, PURA, KLF6, NR5A2, ETV5, HIC1, PITX2, E2F4, SALL4, ESRRA, PRDM5, NR1I3, RXRA, CTCF, ZFHX3, KLF5, MXI1, JUN, ASCL1, EGR1, MITF, ELF5, FOXI1, NFYA, KLF3, CSTA, FOXF1, NFYB, NR1H4, ESRRB, E2F6, RARA, NFYC, RREB1, STAT2, EGR2, NR0B1, STAT1, NRF1, MAZ, AIRE, KLF1, SP4, NR1I2, RARG, E2F1, SP3, WT1, E2F7, KLF4
Column: crc-24-0128.nxml-Table_2-Transcription_factors_with_enriched_motifs_in_MaPR172H_tumors

Genes (25): ESRRB, FOXJ3, KLF5, SP5, RXRA, EGR2, SP2, SP1, FOXJ2, SALL1, FLI1, IRF3, WT1, RARA, NR5A2, CTCFL, CSTA, EGR1, EGR4, RXRG, RREB1, HEY2, SP3, KLF15, MAZ
Column: crc-24-0128.nxml-Table_2-Transcription_factors_with_enriched_motifs_in_MaPR245W_tumors

Paper: PMC11310746
